Source: Rummagene, which extracts columns of genes from supplementary tables. Genes are given as human symbols even where the study used another organism, and not in the table's order.

Genes (27): CSF1R CD86 MRC1 CD47 CXCL8 CCL5 CMKLR1 VEGFA CCL26 CSF2 MIF CXCL17 MSR1 CXCL12 CCL20 IL34 CD80 CSF1 MMP2 AIF1 NOS2 CX3CL1 LGALS3 IL4 CD163 CCL3 CCL2
Column: 41598_2025_22749_MOESM2_ESM.xlsx-DESeq2_annot_all_only-macrophag-Supplementary_Table_1_Expression_levels_of_selected_macrophage-associated_genes_from_a_public_RNA-seq_dataset_PRJNA527141

Paper: PMC12592495
